Paper: PMC10758601
Gene lists read by software from the paper's tables and supplementary files (Rummagene). Names were converted to human gene symbols, whatever the organism studied; row order is not kept.

Column: WJC-15-633.nxml--Unnamed_0
Caption: and BNP were significantly related to the use of the combination therapy (P < 0.0**5**)  Logistic regression analysis of therapeutic effects of Pericarpium Trichosanthis injection combined with nicorandilLDLHDLTGTCLVEFCOBNPCRP
Genes (5): CRP AQP1 TG HSD11B1 NPPB
